Paper: PMC12452010
Gene lists read by software from the paper's tables and supplementary files (Rummagene). Names were converted to human gene symbols, whatever the organism studied; row order is not kept.

Column: SC-016-D5SC05141J-s001.pdf-4-Unnamed_0
Genes (5): C12orf57, C4A, C5, C6, C9

Column: SC-016-D5SC05141J-s001.pdf-6-Unnamed_2
Genes (7): C12orf57, C2, C3, C4A, C5, C6, C7

Column: SC-016-D5SC05141J-s001.pdf-7-Table_S4_Torsion_angles_for_1; SC-016-D5SC05141J-s001.pdf-8-Unnamed_2; SC-016-D5SC05141J-s001.pdf-10-Unnamed_4
Genes (5): C2, C3, C4A, C5, C6

Column: SC-016-D5SC05141J-s001.pdf-7-Unnamed_1; SC-016-D5SC05141J-s001.pdf-10-Unnamed_6
Genes (5): C2, C4A, C5, C6, C7

Column: SC-016-D5SC05141J-s001.pdf-8-Unnamed_3; SC-016-D5SC05141J-s001.pdf-9-Unnamed_5
Genes (5): C3, C4A, C5, C6, C7

Column: SC-016-D5SC05141J-s001.pdf-10-Unnamed_2
Genes (6): C2, C3, C4A, C5, C6, C7

Column: SC-016-D5SC05141J-s001.pdf-11-Atom_1
Genes (6): C12orf57, C2, C3, C4A, C5, C6

Column: SC-016-D5SC05141J-s001.pdf-11-Atom_2
Genes (6): C12orf57, C5, C6, C7, C9, SUPT20H

Column: SC-016-D5SC05141J-s001.pdf-11-Atom_3; SC-016-D5SC05141J-s001.pdf-14-D_1
Genes (5): C12orf57, C7, C9, PLAC8, SUPT20H

Column: SC-016-D5SC05141J-s001.pdf-12-Atom_5; SC-016-D5SC05141J-s001.pdf-14-A_1
Genes (5): C12orf57, C6, C7, C9, SUPT20H

Column: SC-016-D5SC05141J-s001.pdf-14-D
Genes (5): C5, C6, C7, PLAC8, SUPT20H
